Paper: PMC6148774
Source: Rummagene, which extracts columns of genes from supplementary tables. Genes are given as human symbols even where the study used another organism, and not in the table's order.

Column: 13062_2018_Article_222.nxml--Unnamed_0
Caption: Fig. 2. Five additional genes were identified as relevant by two methods, see Table **3**  Informative genes that were identified as most relevant in the CNV data setGeneZNF644ZZZ3TMED5PLEK2QKIA_14_P117576KIAA0090ANKRD13CFNDC1GUCA2BC1orf160LPHN2
Genes (11): ADGRL2, ANKRD13C, EMC1, FNDC1, GUCA2B, PLEK2, QKI, TMED5, TMEM222, ZNF644, ZZZ3
